Paper: PMC11974777
Gene lists read by software from the paper's tables and supplementary files (Rummagene). Names were converted to human gene symbols, whatever the organism studied; row order is not kept.

Column: media-2.xlsx-S1-locus_name
Genes (69): ABCA1 ABCA7 ABI3 ACE ADAM10 ADAM17 ADAMTS1 ANK3 ANKH APH1B APOE APP BIN1 BLNK CASS4 CD2AP CLU COX7C CR1 CTSB CTSH DOC2A ECHDC3 EPHA1 FERMT2 FOXF1 GRN HS3ST5 ICA1 IDUA IL34 INPP5D JAZF1 KAT8 KLF16 LILRB2 MAF MAPT MME MYO15A NCK2 NME8 PICALM PLCG2 PLEKHA1 PRDM7 PRKD3 PTK2B RASGEF1C RBCK1 RHOH SEC61G SHARPIN SIGLEC11 SLC2A4RG SNX1 SORL1 SORT1 SPI1 SPPL2A TMEM106B TNIP1 TPCN1 TREM2 TSPAN14 TSPOAP1 UMAD1 WDR12 WDR81

Column: media-2.xlsx-S7-Locus_name
Genes (14): ABCA1 ACE APOE CLNK DOC2A KAT8 KLF16 MAPT MME PLEKHA1 PRDM7 SPI1 TMEM106B WDR12
